Paper: PMC10286358 (part 2 of 2)
Source: Rummagene, which extracts columns of genes from supplementary tables. Genes are given as human symbols even where the study used another organism, and not in the table's order.

Column: 12864_2023_9457_MOESM5_ESM.xlsx-HTBC18_VS_HTBC12-Unnamed_1
Genes (226): ABCA4 ACSL5 ACVR1C ADAMTS10 ADAMTS5 ADAMTS6 ADGRG3 ADGRG6 ADM ADPRHL1 AGMO AK4 AKAIN1 ALDH7A1 ANGPT4 ANO2 ANPEP APOBEC2 APOC3 AQP9 ARL11 ARTN ASPN B4GALNT3 BDNF BHLHE23 BLK BPIFB2 BPIFB3 BTF3 BUB1 C1QL1 C1QTNF5 C1QTNF7 C4A CAAP1 CCDC77 CCR6 CD3D CD8A CDC7 CDK18 CDS2 CEBPB CEMIP CEP78 CHRNA3 CHTF8 CLCN4 CLU CLYBL CMKLR1 CNGA2 COMMD5 CPXM2 CRYBA1 CRYBA2 CRYBB2 CYP4V2 DDIT4 DHX58 DUSP21 ECM2 EGFL6 EGR2 ELOVL1 ENPP3 F2RL1 FAH FANCA FBLN5 FBP2 FCRL4 FGF9 FLT1 FOXN4 G0S2 GABRR3 GAD1 GAS1 GASK1B GCG GEM GJB2 GNLY GOLM1 GPER1 GPR160 GPT2 GRAP GRK3 GSTA3 GTSF1 HAPLN2 HBA1 HBM HCN1 HELLS HHATL HOXB7 HSPB9 HTR1E IFIT5 IGF1 IHH IL10RA IL17REL ITPR2 KIF18A KIF27 KPNA7 KRT7 LECT2 LGALS3 LIPH LMX1A LOX LOXHD1 MAP3K15 MCM9 MCTP2 MEI4 MESP1 MFAP2 MIS12 MOB3B MOV10 MTMR12 MYF6 MYO1H MYO3A MYO3B NAALADL2 NEBL NEGR1 NEUROD1 NKX1-1 NLN NOXA1 NOXO1 NRBP2 ODF1 OTP PAPLN PAQR5 PAX2 PC PCK1 PHEX PIK3AP1 PIPOX PLCXD2 PLEKHD1 PMEL PPP1R3D PPP1R3E PRLR PRTG PTPRB PTPRQ PURG RARRES2 RASGRP1 RBP4 RCAN2 RD3L RFLNA RHOBTB3 RLN3 RNF213 RSAD2 RUNX2 S100A9 SACK1C SACK1H SCN11A SCNN1B SEMA3G SEMA6C SH2B3 SH3PXD2A SHOX SIX1 SLC16A7 SLC24A2 SLC39A12 SLC6A2 SLC6A20 SLC9A9 SMOC1 SMOX SORCS2 SPARCL1 SPTSSB STING1 STX19 SULT1B1 SYDE2 TAP2 TC2N TCIM TECRL TGM2 TINAGL1 TMEM17 TMEM255B TMEM278 TNS4 TPGS2 TPH1 TRIM25 TRIM35 TRPC6 TTC7A TTLL7 TULP1 UBAP2 UMODL1 USP53 VILL VRTN VWDE WDFY4 WNT3 XDH ZNF366

Column: 12864_2023_9457_MOESM4_ESM.xlsx-HTBC8_VS_NTBC8-Unnamed_1
Caption: the DEGs between normoxia and hypoxia in TBCs and DLCs (Fig. 1D-E and Table **S4**)  Supplementary Material 4: Table S4. Diferentially expressed gene between normoxia and hypoxia in TBCs and DLCs respectively
Genes (21): BFSP2 CAPSL CD14 CDCP2 EPX FOXD3 GPR34 HBE1 HHIPL2 INAVA JAK3 NCF1 SACK1C SAMD7 SCN4A TACSTD2 TEN1 THRSP TNFRSF18 TPO YKT6

Column: 12864_2023_9457_MOESM4_ESM.xlsx-HTBC12_VS_NTBC12-Unnamed_1
Genes (21): ATP13A5 C4A CCDC89 CST3 DBX1 DNAI4 FABP6 FOLR1 GTSF1 IL17B KCNMB1 LMX1A PAX5 PCK1 SHQ1 SLCO1B3 SOD3 TF TIMCC TNFRSF8 YKT6

Column: 12864_2023_9457_MOESM4_ESM.xlsx-HTBC18_VS_NTBC18-Unnamed_1
Genes (31): CAPG CCDC42 DAZL DHX58 EGFL6 FAH GNLY H4C12 IFI6 IRF6 KCNJ13 LECT2 LGALS3 MEI4 MMRN1 MOV10 MRPS34 NEUROG1 ODF1 PECR PPY PRLR RGR RSAD2 S100A9 SACK1B SACK1C SLC6A20 TGM3 TPH1 YKT6

Column: 12864_2023_9457_MOESM4_ESM.xlsx-HDLC8_VS_NDLC8-Unnamed_1
Genes (708): AADAC ABCB1 ABCC9 ABCG2 ABI3BP ACE ACKR4 ACKR5 ACSL5 ACSS1 ACTA2 ADAM33 ADAMTS1 ADAMTS10 ADAMTS15 ADAMTS17 ADAMTS18 ADAMTS2 ADGRA2 ADGRD1 ADH1C ADH6 ADIPOQ AEBP1 AFAP1L1 AGT AGTR1 AIF1L AK7 AKR1D1 ALDH1A2 ALDH1A3 ALDOB ALX1 ALX4 ANGPT2 ANGPT4 ANK1 ANO6 ANPEP ANTKMT ANTXR1 ANXA1 ANXA6 APBB1IP APCDD1 APCDD1L APLNR APOA1 AQP1 AQP9 ARAP3 ARHGAP25 ARHGAP28 ARHGAP31 ARHGAP45 ARHGAP8 ARID3A ARPC1B ARSB ARSH AS3MT ASB2 ASB9 ASPN ASS1 ATP13A5 AVP B3GNT9 B4GALNT3 BAIAP2L1 BDNF BFSP1 BLNK BMP2 BMP3 BMP4 BMP5 BMP7 BOC BST1 BSX BTK C1QA C1QB C1QC C1QTNF5 C1QTNF6 C1QTNF7 C1orf115 C3 C3AR1 C4A CA13 CA2 CA7 CALD1 CAPN6 CAPSL CARD11 CAV1 CAVIN1 CCDC125 CCDC170 CCDC3 CCDC60 CCDC89 CCM2L CCN4 CCNO CCR2 CCR5 CD1B CD200 CD36 CD4 CD40 CD44 CD48 CD74 CD93 CDC20B CDC42EP1 CDH5 CEBPA CFAP100 CFAP161 CFAP251 CFAP45 CFTR CGA CGNL1 CHADL CHMP4C CHST9 CIMAP3 CLDN5 CLEC3B CLIC2 CLIC6 CLMN CLMP CLU CMTM3 CMTM7 CNN2 CNNM1 COCH COL12A1 COL13A1 COL14A1 COL18A1 COL1A2 COL26A1 COL3A1 COL4A1 COL4A2 COL5A1 COL5A2 COL6A1 COL6A2 COL6A3 COL8A1 COL8A2 COL9A1 COL9A2 COLEC10 COLEC11 COLEC12 CORIN CPQ CPXM2 CPZ CRABP2 CREB3L3 CRIP1 CRISPLD2 CRTAC1 CRYBB2 CSF1R CSF2RA CSF3R CSPG4 CSRP1 CST3 CTSK CTSS CUBN CX3CL1 CX3CR1 CXCL12 CYP1B1 CYP26A1 CYP26C1 CYP3A4 CYP4V2 CYTL1 CYYR1 DAB2 DBX1 DCN DES DEUP1 DHRS13 DIPK2B DNASE1L1 DPEP2 DRC11 DRC12 DSG2 DSP ECM2 ECRG4 EDN1 EDN2 EDNRA EFEMP1 EGFL6 EGFL7 EGFR EGR1 ELK3 ELOVL7 EMB EMILIN2 EMP1 EMP2 ENG ENPP2 ENPP3 ENTPD1 EPAS1 EPB42 EPSTI1 EPX ERG ERO1A ETS1 EVA1B EYA4 F13A1 F2RL2 F8 FABP4 FAM110D FAM124B FAP FBLIM1 FBLN1 FBLN5 FBN1 FBN3 FBP1 FBXL13 FES FGF10 FGF19 FGR FHAD1 FHL3 FHL5 FKBP10 FKBP7 FKBP9 FLI1 FLT4 FN1 FOLR1 FOXC1 FOXC2 FOXD1 FOXD2 FOXG1 FOXL1 FOXL2 FOXS1 FREM1 FRMD6 FST FSTL1 FYB1 FZD2 FZD4 GAL GAMT GASK1A GATA6 GBGT1 GCG GDF10 GEM GFI1B GFRA4 GGT5 GHR GJA1 GJA4 GJA5 GJB2 GLRX GLT8D2 GNAT3 GNG11 GNLY GPER1 GPR143 GPR160 GPR20 GPR34 GPRC5C GPX3 GPX7 GPX8 GRAP GRIN3B GRP GSC GSTA3 GYPC H1-0 HAPLN1 HAPLN3 HAVCR1 HBA1 HBE1 HBM HBZ HEG1 HHEX HIC1 HLX HMOX1 HMX3 HOXB7 HSPB7 HSPB9 HTRA3 ICOSLG ID3 IFI30 IFITM3 IFITM5 IGF1 IGF2 IGFBP4 IGFBP5 IGSF10 IL13RA1 IL13RA2 IL15 IL16 IL17D IL18 IL1RAP IL2RG IL33R IL6R INKA1 INPP5D IRAG1 IRF9 ITGA1 ITGA11 ITGA7 ITGA8 ITGB1BP2 ITGB4 ITGBL1 ITIH5 ITPR3 JCAD JCHAIN KANK3 KAZALD1 KCNE4 KCNJ13 KCNJ8 KCNMB1 KCNQ4 KDELR3 KDR KERA KIAA0040 KIF6 KL KLF2 KLHDC8B KLHL6 KRT19 LAMA1 LAMA2 LAMA4 LAMB1 LAPTM5 LCAT LCP1 LCP2 LECT2 LGALS1 LIX1 LMX1A LOX LPP LRRC15 LRRC17 LTBP2 LUM LY75 LY86 LY96 LYPD1 LYVE1 MAFB MAP3K7CL MARVELD1 MATN1 MCMDC2 MDFI MEOX2 MERTK METRNL METTL24 MFSD2B MGP MICAL1 MLANA MLIP MME MMP13 MMP2 MMRN1 MOB3C MOV10 MRC1 MRC2 MSTN MSX1 MSX2 MTERF2 MX1 MXRA5 MXRA8 MYCT1 MYL9 MYLK MYO1A MYO1F MYO7B MYOF NGF NHERF2 NHSL2 NIBAN2 NID1 NID2 NKX2-4 NKX6-2 NLRC3 NOTO NPR2 NPVF NQO1 NR2E3 NR5A1 NRK NSUN7 OAF OGN OLFML1 OLFML2A OSGIN1 OSMR OSR1 OSTN OTOR P2RY12 P2RY13 P2RY14 P2RY8 P4HA3 PALM2AKAP2 PALMD PAPLN PAPSS2 PCK1 PCSK5 PDGFRA PDGFRB PDLIM5 PEAR1 PGF PGGHG PGR PHGDH PI15 PIEZO1 PIK3AP1 PLA2G2A PLA2G4A PLA2R1 PLAC9 PLAU PLEKHH1 PLOD1 PLPP2 PLSCR5 PLXND1 PMEL PMP22 PODN POSTN PPIL6 PRCP PRDM5 PRELP PRKG1 PRRX1 PRRX2 PTAFR PTGDR PTGDS PTGER2 PTGER3 PTGS1 PTGS2 PTPN6 PTPRB RAMP2 RARB RARRES1 RARRES2 RASGRP3 RASSF3 RASSF8 RBM47 RBP4 RBPMS2 RCSD1 RD3L RDH10 REM1 RERGL RFLNA RGR RGS18 RGS2 RGS5 RHAG RHOC RHOJ RIBC2 RIN3 RNASE4 RNF122 ROPN1L ROR2 RUNX3 S100A10 S100A11 S100A13 S100A16 S100A6 S100A9 SCARA3 SCARA5 SDC2 SEC24D SELENBP1 SEMA3G SEMA5A SEMA6C SERPINB1 SERPINF1 SERPINH1 SFN SH3BP2 SH3TC1 SHE SIX1 SIX2 SLC13A4 SLC16A12 SLC1A6 SLC25A21 SLC25A37 SLC2A12 SLC2A5 SLC31A2 SLC38A4 SLC45A3 SLC4A1 SLC6A13 SLC6A2 SLC9A9 SLCO1A2 SLCO1B3 SLCO1C1 SLCO2A1 SLCO2B1 SLIT3 SLN SMIM5 SMOC2 SMYD1 SNAI1 SNED1 SNTA1 SOD3 SOSTDC1 SOX17 SOX18 SPARC SPI1 SPON2 SPRY3 SPTB SRPX2 SSPN ST6GALNAC4 STARD8 STEAP3 STOM SUSD3 SYNPO SYNPO2 SYTL4 TAGLN TAP2 TBX1 TBX18 TBX2 TBX22 TBX3 TBXA2R TEC TEK TEKT4 TF TFPI TFPI2 TGFBR2 TGFBR3 TGM2 THBS2 THBS4 THSD4 TIE1 TIMD4 TINAGL1 TLR4 TLR7 TMEM100 TMEM119 TMEM200B TMEM204 TMEM268 TMEM35B TMEM37 TMEM45A TMEM71 TMEM72 TMPRSS13 TNFAIP6 TNFAIP8 TNFRSF10B TNFRSF1A TNFRSF1B TNFSF11 TNMD TNNC2 TNNI1 TOGARAM2 TOM1L1 TPM1 TRABD2B TRAF3IP3 TRAM2 TREM2 TRERF1 TRIM25 TRIM50 TRPM3 TSPAN16 TSPAN6 TSPO2 TTR TUBAL3 TUBB1 TUBB6 TWIST1 TWIST2 UAP1L1 UPB1 VCL VEGFD VILL VSIR VWA2 VWF WFIKKN1 WFIKKN2 WIPF1 WNK4 WNT6 WNT8B WWTR1 ZCCHC24 ZNF366

Column: 12864_2023_9457_MOESM4_ESM.xlsx-HDLC12_VS_NDLC12-Unnamed_1
Genes (24): ARL2BP ATP8B1 BATF CD14 COCH DBH FOXA2 GFI1B GRM2 H1-0 IAPP IL22RA1 ITIH6 LECT2 LYG2 NOTO PLLP RBP4 RNASE4 ROBO3 SCN4A SMIM8 TGM3 TSPO2

Column: 12864_2023_9457_MOESM4_ESM.xlsx-HDLC18_VS_NDLC18-Unnamed_1
Genes (57): ABCB1 ALDH1A2 C3 CA9 CFAP52 CRYBB1 CTNNA3 CYB561 DIO3 DSG1 EGFL6 EGR1 EN2 FER1L6 FOXA2 GAMT GCG GCHFR GNLY GSTA3 HCRT HNF4A KRT75 LHX8 LYG2 MAP3K15 MARCO NOX1 NPTX2 NRGN OCSTAMP PAMR1 PIWIL1 POMC PPP1R1B PRCP RASGRP1 RASSF5 RCVRN RS1 S100A11 SCTR SLC1A6 SLC6A20 SLCO1B3 SOD3 STK32A TARP TMEM116 TMEM18 TMEM196 TMEM268 TMEM61 TNFSF15 TPBG TSPAN19 WHRN

Column: 12864_2023_9457_MOESM3_ESM.xlsx-NTBC8_vs_NDLC8-Unnamed_1
Caption: between TBCs and DLCs under normoxic and hypoxic development conditions (Fig. 1A-C and Table **S3**)  Supplementary Material 3: Table S3. Diferentially expressed gene in normoxia and hypoxia
Genes (99): ACSBG1 ADH6 AGBL1 AGT ASB12 AVP AWAT1 BFSP1 BLK BPIFB2 BSX C1QA CBY2 CD80 CDCP2 CFAP70 CFI CFTR CHADL CHRNA2 CNNM1 COL17A1 CPB1 CRTAC1 DUOX2 EDA2R EPSTI1 ESR2 FGF1 FNDC1 FOXB2 FZD5 GABRP GAL GASK1A GCNT1 GDF10 GDF2 GPX8 GRP H4C1 HAPLN2 HEPACAM2 HMX2 HMX3 HOXB8 HPSE IL16 IL5RA IRF6 IRX4 ITGB4 JAK3 LEAP2 LIPH MMEL1 MOK MYH7 NKX2-4 NLRC3 NPVF NR5A1 OTOA OTOS OTP OXTR PADI2 PAQR5 PCARE PKIB PLEKHH1 PLLP PLSCR5 PRDM13 PRLR PTPN6 RAX RHBG RPL35A SACK1C SCNN1B SDR42E2 SERPINB1 SIX6 SKOR1 SLC26A4 SLC38A11 SLC39A12 SLC5A5 SLC5A9 SUSD3 TAP2 THSD4 TNFSF13B TNNI3K TRIM66 TRPV1 TRPV3 ZC3HAV1

Column: 12864_2023_9457_MOESM3_ESM.xlsx-NTBC12_vs_NDLC12-Unnamed_1
Caption: between TBCs and DLCs under normoxic and hypoxic development conditions (Fig. 1A-C and Table **S3**)  Supplementary Material 3: Table S3. Diferentially expressed gene in normoxia and hypoxia
Genes (110): ACSBG1 ADAM33 ADGRD1 ALX4 AMY2A ARL2BP BCO1 BPIFB2 BTN1A1 C2orf66 CAPN6 CAPS2 CBY2 CDHR1 CFC1 CILP2 COL17A1 COL6A1 COL6A2 COLEC12 COMTD1 CPB1 CRABP2 CREB3L3 CYB561 DBH DCN DLX2 DSP DUOX2 ECM2 EYA4 FAP FBLN1 FEV FOXC2 FOXG1 GFAP GIMD1 GJA1 GNG13 GPR34 H4C1 HAPLN2 HBZ HLX IGF2 IL33R IMPG1 IRAG2 ITIH6 KCNMB1 KERA LECT2 LITAF LRRC17 LY75 LY86 LY96 LYG2 MAL MANSC1 MATK MATN1 MLNR MMP2 MRTO4 MSX1 MYO1H NTRK1 OGN OSR1 OSTN OXTR P2RY2 PGR PI15 PNLDC1 POU3F1 PPARG RASSF8 RBP4 RERGL RHAG S100A9 SCN4A SFT2D3 SHQ1 SLC10A4 SLC12A3 SLC13A2 SLC25A40 SLC38A4 SLC6A13 SLC6A4 SLC9A9 SPP1 SPTSSB STOM TDRD15 TIMCC TLR4 TMC5 TMEM268 TPH2 VAX1 VEGFD VWDE WNT6 YKT6

Column: 12864_2023_9457_MOESM3_ESM.xlsx-NTBC18_vs_NDLC18-Unnamed_2
Caption: between TBCs and DLCs under normoxic and hypoxic development conditions (Fig. 1A-C and Table **S3**)  Supplementary Material 3: Table S3. Diferentially expressed gene in normoxia and hypoxia
Genes (298): ABI3BP ACAN ACTA2 ADAM33 ADAMTS19 ADAP2 ADGRD1 ADIPOQ ALPL AOX1 AP3B1 AQP3 ARHGEF39 ARSK ART4 ASB9 ATP13A4 ATP6V1G3 AVP BARX2 BLNK BMP5 BNC2 BRDT BTNL2 C11orf87 C9orf85 CALCB CALR3 CAPN13 CAPS2 CARTPT CASS4 CCDC42 CCSAP CD36 CD3D CD48 CD74 CDC7 CDCP1 CDKN3 CENPH CENPI CENPK CENPM CFAP52 CFAP70 CGA CLIC6 CLMP CLTA COL14A1 COL1A2 COL28A1 COL3A1 COL6A1 CPB1 CPZ CRABP2 CRYBB2 CST3 CTNNA3 CUBN CX3CL1 CYB561 CYBB CYP26B1 DCN DIO3 DLGAP5 DLX2 DNAH8 DRC11 DSG1 DSP DTL DUSP28 E2F8 ECM2 ECRG4 EFEMP1 EGR1 EGR4 ELOVL1 ELOVL3 ENPP3 EPSTI1 ESPN EXO1 F13A1 F2RL2 FANCC FAP FBLN1 FBLN5 FBXO40 FGL2 FHIP1A FOXC2 FOXG1 FREM1 FRMD7 FZD10 GABRA5 GAMT GBX1 GBX2 GCHFR GHR GJB6 GKN2 GPR34 GRM2 GYPC HACD4 HAO1 HAPLN1 HAUS1 HCRT HNF4A HNMT HSF5 HSPB8 HYDIN IAPP IFI27L1 IFNGR1 IGF2BP1 IL1R1 IL31RA IMPG2 INAVA IRF6 ITGB4 ITIH2 KAZALD1 KCND2 KCNE4 KCNJ13 KIF15 KLF9 KRT14 KRT19 KRT7 LECT2 LEF1 LGALS3 LHX3 LHX8 LIPH LITAF LOX LRRC15 LUM LY75 MALL MANSC1 MAP3K15 MARCO MELK MEOX2 MMP2 MMRN1 MOK MRTO4 MTAP MVB12A MXRA5 MXRA8 MYH7 MYOF MYOM2 NOX1 NOX3 NPTX2 NPVF NRGN NTN3 OCA2 OCSTAMP OSR1 P2RY13 PAF1 PALMD PCARE PDE5A PDGFRL PDYN PECR PI15 PIERCE1 PIF1 PKP2 PLK1 PMCH POPDC1 PPP1R1B PRDM6 PRELP PRRX2 PTAFR PTGDS PTGS1 RAMP1 RASGRP1 RASSF2 RASSF5 RASSF8 RFESD RGR RGS12 RGS5 RHAG RIPOR2 RRBP1 S100A13 S100A9 SACK1C SAMSN1 SCARA3 SCRG1 SCTR SDR42E2 SERPINB5 SERPIND1 SERPINF1 SGMS2 SH3RF2 SIRPA SIX1 SKA3 SKOR1 SLC13A1 SLC13A4 SLC16A12 SLC16A6 SLC1A6 SLC24A4 SLC25A48 SLC26A1 SLC26A9 SLC38A4 SLC39A8 SLC47A2 SLC4A5 SLC5A5 SLC6A13 SLC6A20 SLC9A2 SLCO1B3 SLCO1C1 SMC2 SOD3 SP8 SPP1 SPTSSB STK31 STRA6 STRIP2 SYNPO2 SYT10 TBC1D2 TECRL TEKT1 TEKT3 TEN1 TF TGIF1 TIMCC TLR4 TMC3 TMEM100 TMEM119 TMEM196 TMEM268 TMEM37 TMEM61 TNFAIP2 TNFSF8 TNMD TNNC2 TOGARAM2 TOP3A TPBG TSPAN19 TTR TUBAL3 UBAP2 UPK1B VAX1 VIP VSX1 WFIKKN2 WHRN WNT6 YKT6 ZIC4

Column: 12864_2023_9457_MOESM3_ESM.xlsx-HTBC8_vs_HDLC8-Unnamed_1
Caption: between TBCs and DLCs under normoxic and hypoxic development conditions (Fig. 1A-C and Table **S3**)  Supplementary Material 3: Table S3. Diferentially expressed gene in normoxia and hypoxia
Genes (650): A4GALT ABCC4 ABCC9 ABCG2 ABI3BP ACE ACKR4 ACSS1 ACTA2 ACTN2 ADA ADAM33 ADAMTS1 ADAMTS15 ADAMTS17 ADAMTS18 ADGRA2 ADGRD1 ADORA2A AEBP1 AFAP1L1 AGTR1 AIF1L AIFM2 AK9 AKR1D1 ALDH1A2 ALDH1A3 ALDOB ALX1 ALX4 AMY2A ANGPT2 ANGPT4 ANK1 ANKDD1B ANKEF1 ANKK1 ANO6 ANPEP ANTXR1 ANXA1 APCDD1 APCDD1L APLNR APOA1 AQP1 AQP9 ARAP3 ARHGAP25 ARHGAP28 ARHGAP31 ARHGAP45 ARPC1B ARR3 ARRDC2 ARSH AS3MT ASB2 ASB9 ASPN ASS1 ATP13A5 ATP1B4 ATP6V0A4 ATP8B3 AVPR1B B2M B3GNT9 B4GALNT3 BAIAP2L1 BFSP2 BLNK BMP2 BMP3 BMP4 BMP5 BMP7 BPIFB4 BPIFB6 BST1 BTK C1QB C1QC C1QTNF5 C1QTNF6 C1QTNF7 C1orf115 C3 C3AR1 C8B CA13 CA2 CALD1 CAPG CAPN13 CAPN6 CAPS2 CAPSL CARD11 CASR CAV1 CAVIN1 CCDC3 CCDC73 CCDC89 CCM2L CCN4 CCNO CD164L2 CD1B CD200 CD36 CD40 CD74 CD9 CD93 CDC20B CDC42EP1 CDCP1 CDH5 CEBPA CFAP100 CFAP161 CGNL1 CHDH CHMP4C CHST9 CIMAP3 CLCN1 CLDN5 CLEC3B CLIC2 CLIC6 CLMN CLMP CMKLR2 CMTM3 CMTM7 CNN2 COL12A1 COL13A1 COL14A1 COL1A2 COL26A1 COL2A1 COL3A1 COL4A1 COL4A2 COL5A2 COL6A1 COL6A2 COL6A3 COL8A1 COL9A1 COLEC10 COLEC11 COLEC12 COMTD1 CORIN CPXM2 CPZ CRABP2 CRIP1 CRISPLD2 CRYBB2 CRYGN CSF1R CSF2RA CSPG4 CSRP1 CST3 CTSK CTSS CUBN CX3CL1 CXCL12 CYP1B1 CYP26C1 CYP3A4 CYP4V2 CYSLTR1 CYTL1 CYYR1 DAB2 DAP DBH DCN DEF6 DES DEUP1 DHRS9 DIPK2B DLC1 DLX2 DRC12 DSG2 DSP DYDC1 ECM2 ECRG4 EDN1 EDN2 EDNRA EDNRB EFEMP1 EGFL6 EGFL7 EGFR EGR1 EHD4 ELK3 EMB EMILIN2 EMP1 EMP2 ENG ENPP2 ENPP3 ENTPD1 EPAS1 EPB42 EPGN ERG ERO1A ETS1 ETS2 EVX1 EVX2 F13A1 F2RL2 F5 F8 FAM110D FAM114A1 FAP FAXDC2 FBLIM1 FBLN1 FBLN5 FBN1 FBN3 FBP1 FBXL13 FBXL22 FES FEV FGL1 FGR FHL3 FHL5 FKBP10 FKBP7 FLI1 FLT3 FLT4 FN1 FNDC7 FOLR1 FOXC1 FOXC2 FOXD1 FOXD2 FOXG1 FOXL1 FOXL2 FOXS1 FREM1 FRMD6 FSTL1 FYB1 FZD2 FZD4 GAL3ST2 GALNT14 GAMT GCG GEM GFI1B GFPT2 GFRA4 GGT5 GHR GJA1 GJA5 GJB2 GLRX GLT8D2 GNAT3 GNG11 GPR143 GPR160 GPR20 GPRC5C GPX7 GRIN3B GRK7 GSTA3 GYPC H1-0 H2AJ HAPLN1 HAPLN3 HAVCR1 HBA1 HBE1 HBM HEG1 HELB HHEX HIC1 HMOX1 HNF1A HPGDS HSPB2 HSPB7 HSPB9 HTRA3 ICOSLG ID3 IFI30 IFITM3 IGF1 IGF2 IGFBP5 IGSF6 IL15 IL18 IL1R1 IL22RA1 INKA1 INPP5D IRAG1 IRF1 IRF9 ISLR ITGA1 ITGA11 ITGA7 ITGA8 ITGBL1 ITIH5 ITIH6 ITPR3 JCAD KANK3 KAZALD1 KCNIP3 KCNJ13 KCNJ8 KCNMB1 KCNQ4 KCTD19 KDELR3 KDR KERA KIAA0040 KL KLF2 KLHL6 KRT19 LAMA1 LAMA2 LAMA4 LAMB1 LAMC1 LAPTM5 LCAT LCP1 LCP2 LECT2 LGALS1 LHX4 LITAF LMX1A LMX1B LOX LPAR6 LPP LRRC15 LRRC17 LTBP2 LUM LY75 LY86 LYN LYVE1 LZTS3 MAFB MANSC1 MAPK13 MARVELD1 MASP2 MATK MATN1 MCMDC2 MELTF MEOX2 MERTK METRNL MFAP2 MFSD2B MGP MLANA MME MMP2 MMRN1 MOB3C MPP4 MRC1 MRC2 MSH4 MSTN MSX1 MSX2 MXRA5 MXRA8 MYCT1 MYL9 MYLK MYO1F MYOF NHERF2 NIBAN2 NID1 NID2 NOTO NPBWR1 NPC2 NPR2 NQO1 NRK OAF OGN OLFML1 OLFML2A OLFML3 OSGIN1 OSMR OSR1 OSTN OTOF OTOR OVCH2 P2RY2 P2RY8 P4HA3 PALMD PAPLN PCK1 PDE5A PDE6C PDGFRA PDGFRB PDLIM5 PEAR1 PFN4 PGM5 PGR PI15 PIEZO1 PIK3AP1 PLA2G10 PLA2G2A PLA2G5 PLA2R1 PLAC9 PLAU PLEKHD1 PLOD1 PLPP2 PNISR PNLDC1 POLG2 POSTN PRCP PRDM5 PRELP PRKG1 PRMT8 PRRG4 PRRX1 PRRX2 PRSS35 PTGDR PTGDS PTGER2 PTGER3 PTPRD RAB31 RAMP2 RARB RARRES1 RARRES2 RASGRP3 RASSF3 RASSF8 RBM47 RBP4 RBPMS2 RCSD1 RD3L REM1 RERGL RFLNA RGR RGS2 RGS22 RGS5 RHAG RHOJ RIN3 RNASE4 RNF122 ROPN1L ROR2 RORC RRBP1 RREB1 S100A10 S100A11 S100A13 S100A6 S100A9 SAMD7 SCARA3 SCARA5 SDC2 SEC24D SELENBP1 SEMA5A SERPINF1 SERPINH1 SFN SGK2 SH2D4A SH3TC1 SHE SIX1 SIX2 SLC12A3 SLC13A2 SLC13A4 SLC16A12 SLC22A7 SLC25A37 SLC2A10 SLC2A12 SLC2A5 SLC38A4 SLC39A8 SLC40A1 SLC4A1 SLC6A13 SLC9A9 SLCO1B3 SLCO1C1 SLCO2A1 SLCO2B1 SLIT3 SLN SMIM5 SMOC2 SMYD1 SNAI1 SNED1 SNTA1 SOX17 SOX18 SPARC SPI1 SPON2 SPTB SPTSSB SSPN STARD8 STOM SYNPO SYNPO2 SYNPO2L TAGLN TAS1R3 TBX18 TBX2 TBX22 TBX3 TBXA2R TEC TEK TF TFPI TFPI2 TGFBR2 TGFBR3 THBS2 THBS4 THYN1 TIE1 TIMD4 TINAGL1 TLR4 TMC1 TMEM100 TMEM119 TMEM200B TMEM204 TMEM268 TMEM35B TMEM45A TMEM72 TMOD1 TMPRSS13 TNFAIP2 TNFAIP6 TNFAIP8 TNFRSF1A TNFRSF1B TNMD TNNI1 TNNT3 TOM1L1 TPO TRABD2B TREM2 TRIM25 TRIM50 TSPO2 TTR TUBAL3 TUBB1 TUBB6 TWIST1 TWIST2 UAP1L1 VAX1 VCL VEGFD VSIR VWCE VWF WDFY4 WDR17 WFIKKN1 WFIKKN2 WIPF1 WNT6 WWTR1 YBX3 ZCCHC24 ZNF366

Column: 12864_2023_9457_MOESM3_ESM.xlsx-HTBC12_vs_HDLC12-Unnamed_1
Caption: between TBCs and DLCs under normoxic and hypoxic development conditions (Fig. 1A-C and Table **S3**)  Supplementary Material 3: Table S3. Diferentially expressed gene in normoxia and hypoxia
Genes (132): ABI3BP AGBL2 AGR2 APLNR ARHGAP28 ART4 ASPN ATP8B1 C1QL2 C22orf23 C3 C4A CALB2 CAPN13 CAPSL CARTPT CCDC89 CCNO CDC20B CDH17 CFAP65 CFI CHRNA6 COCH COL1A2 COL3A1 CRHBP CRISPLD2 CSF2RA CX3CR1 CXCL12 DDC DNAI4 DRC2 EFHC1 EPHA8 EVA1B F13A1 FADS6 FBLN5 FBN3 FMO3 FOXA2 FOXD3 GAL3ST2 GEM GFI1B GNAT3 GRM2 GRP GTSF1 GYPC H1-0 HENMT1 HMOX1 HPGDS IFI27L1 IFI6 IGF1 IL1R1 IL5RA KCNE4 KCNE5 KRT19 LAMA1 LOX LPP LRGUK LRP2BP LRRC46 LRRC71 LUM LVRN MARCO MME MTERF2 MUSTN1 MYBPH MYH7 MYOF NID2 NOXO1 ODF1 OTOA PCDHA3 PCSK4 PLA2R1 PLEK2 PLEKHH1 PLLP PLP1 PMP2 POFUT3 POSTN PPIL6 PRRX2 RGS5 RNASE4 ROBO3 RSPH1 RSPH9 SACK1C SDR42E2 SH2D1B SHISA4 SIX1 SLA2 SLC22A3 SLC25A37 SLC26A1 SLC39A8 SLC4A1 SNCG SPEF2 SRGN SYNPO2 SYT2 TAS1R3 TBX18 TEKT4 TF TGM3 TMEM119 TMOD1 TNFRSF1B TNFRSF8 TSPO2 UBAP2 UPB1 VEPH1 WDFY4 ZMYND10

Column: 12864_2023_9457_MOESM3_ESM.xlsx-HTBC18_vs_HDLC18-Unnamed_1
Caption: between TBCs and DLCs under normoxic and hypoxic development conditions (Fig. 1A-C and Table **S3**)  Supplementary Material 3: Table S3. Diferentially expressed gene in normoxia and hypoxia
Genes (69): ADH6 AQP5 ARL11 ASPN BPIFB4 C1QL4 C3 CHRNB3 CILP2 CLYBL CNDP1 COX20 CRISPLD2 CRYBA2 DAZL DHDH EN1 EN2 EVX1 EVX2 FANCA FGFBP2 FOXA2 FTL GLRA1 GM2A HAPLN4 IFI6 IL5RA IL6 ISLR LRP2BP LYG2 MRPS34 MUSTN1 NCF2 NEU4 NMRK1 ODF1 OSGIN1 OTOS PAX2 PAX5 PHEX PIPOX PITX1 PITX2 PLAC9 PMEL POMC PRLR PROK1 PRRX1 PTPN22 RARRES1 RLN3 RNASE4 RNF32 S100A11 SCARA5 SHISA3 SKAP1 SLC22A3 SSPN SYPL2 TH TLR7 VEGFD ZPBP
